Paper: PMC9626680 (part 5 of 5)
Source: Rummagene, which extracts columns of genes from supplementary tables. Genes are given as human symbols even where the study used another organism, and not in the table's order.

Column: mmc4.xlsx-Enge_Cell-gene
Caption: (Figure 6E). The marker genes of each beta subcluster were obtained (Figure 6F and **Table S3**)  Table S3. List of marker genes for beta subpopulations, related to Figure 6
Genes (1779): AACS AAGAB AAMP AARS1 AATF ABCA2 ABCC8 ABCD3 ABCE1 ABHD12 ABHD16A ABHD3 ABI2 ABR ACACA ACADVL ACAT1 ACBD5 ACLY ACOT13 ACP1 ACP3 ACSL1 ACSL3 ACTB ACTG1 ACTL6A ACTN1 ACTN4 ACTR10 ACTR1A ACTR2 ACTR3 ACTR3B ADAM9 ADAR ADD3 ADGRG1 ADIPOR1 ADNP AFF4 AFTPH AGA AGGF1 AGL AGPAT2 AGT AHI1 AK3 AKAP11 AKR7A2 AKTIP ALCAM ALDH1A1 ALDH3A2 ALDH9A1 ALDOA ALG2 ALG6 ALKBH5 AMD1 AMPD2 ANAPC11 ANAPC13 ANKMY2 ANKRD13C ANKRD17 ANKRD46 ANKRD52 ANKRD65 ANO10 ANXA11 ANXA6 AOPEP AP1B1 AP1G2 AP2B1 AP2M1 AP3D1 AP3M1 AP5M1 APBB1 APC APEH API5 APLP1 APLP2 APMAP APPBP2 APPL2 AQR ARCN1 ARF1 ARF5 ARFGAP2 ARFGEF1 ARFGEF2 ARFIP1 ARFIP2 ARHGAP1 ARHGAP24 ARHGAP35 ARHGEF12 ARHGEF3 ARID5B ARL1 ARL15 ARL16 ARL5A ARL6IP1 ARL6IP4 ARL8B ARMC1 ARMCX1 ARMCX2 ARMCX3 ARMCX5 ARMH3 ARNT ARPC1A ARPC3 ARPC5 ARPP19 ARRDC3 ASAH1 ASB9 ASCC1 ASCC3 ASH1L ASNS ASNSD1 ATAD1 ATF3 ATF6 ATF7IP ATG3 ATIC ATM ATP1A1 ATP1B1 ATP1B3 ATP2A3 ATP2C1 ATP5F1C ATP5F1D ATP5F1E ATP5IF1 ATP5MC1 ATP5MC2 ATP5MC3 ATP5MG ATP5MK ATP5PB ATP5PD ATP5PF ATP6AP1 ATP6AP2 ATP6V0A1 ATP6V0B ATP6V0D1 ATP6V0E2 ATP6V1A ATP6V1B2 ATP6V1C1 ATP6V1D ATP6V1F ATP6V1G1 ATP6V1H ATPAF1 ATRAID ATRN ATXN2 ATXN2L ATXN7L3B AVL9 AZIN1 B2M B4GALT3 BABAM2 BAG5 BAIAP3 BBS10 BBX BCAP29 BCL2L13 BCLAF1 BET1L BEX1 BEX2 BEX3 BIRC6 BLOC1S2 BLOC1S6 BLTP1 BMPR2 BNIP3L BRCC3 BRD2 BSG BTAF1 BTBD3 BTF3 BTG2 BTG3 BUD23 BUD31 C11orf58 C12orf57 C14orf132 C19orf53 C1GALT1 C1GALT1C1 C1QBP C22orf42 C2CD4A C2orf69 C5orf22 C5orf24 C6orf120 C6orf62 C7orf25 CACNA2D1 CALCOCO2 CALM1 CALM2 CALR CALU CAMK2D CAND1 CANX CAP1 CAPN13 CAPN2 CAPN7 CAPRIN1 CAPZA2 CASR CAT CBLL1 CBX5 CCAR1 CCDC47 CCNC CCNG1 CCNI CCNK CCSER2 CCT3 CCT4 CCT7 CCT8 CD164 CD200 CD24 CD2AP CD46 CD47 CD55 CD63 CD99L2 CDC42 CDC42EP3 CDC42SE2 CDC50A CDC50B CDCP1 CDH1 CDIP1 CDK16 CDK5RAP3 CDK6 CDKN1A CDS2 CDV3 CEP78 CEPT1 CERK CERT1 CFAP20 CFL1 CHCHD2 CHCHD3 CHD9 CHGA CHGB CHIC1 CHM CHMP1A CHMP2A CHMP5 CHPF CHST9 CHTF8 CHUK CIAO2B CIROZ CKAP4 CKB CLCC1 CLCN3 CLDN7 CLDND1 CLGN CLIC1 CLINT1 CLN5 CLOCK CLPTM1 CLTC CLU CMAS CMPK1 CMTM6 CMTR2 CNBP CNDP2 CNIH1 CNOT1 CNOT7 CNP CNTN1 CNTN4 COA3 COG5 COG6 COPA COPB1 COPB2 COPE COPG1 COPS9 COPZ1 COQ4 COX14 COX17 COX4I1 COX5B COX6A1 COX6B1 COX6C COX7A2 COX7A2L COX7B COX7C COX8A COXFA4 CPD CPE CPNE1 CPNE3 CPSF2 CPSF6 CREB3L2 CREG1 CRIP2 CRTAP CRY2 CRYBA2 CS CSDE1 CSE1L CSNK1A1 CSNK1G3 CSRP1 CST3 CTNNA1 CTNNB1 CTR9 CTSA CTSB CTSD CUL1 CUL2 CUTA CXADR CYB561 CYB5R3 CYC1 CYCS CYP2U1 CYP51A1 CYSTM1 DAD1 DAG1 DAP DARS1 DARS2 DAZAP2 DBI DCAF1 DCAF10 DCAF16 DCK DCTN1 DCTN4 DCTN5 DCUN1D1 DDB1 DDHD1 DDHD2 DDOST DDR1 DDX1 DDX17 DDX3Y DDX5 DDX6 DEGS1 DENND4A DENND4C DEPP1 DERL1 DGCR2 DHCR7 DHFR2 DHX15 DHX30 DHX9 DICER1 DLK1 DMXL1 DMXL2 DNAJA1 DNAJA3 DNAJB12 DNAJB9 DNAJC16 DNAJC3 DNAJC6 DNM1L DNTTIP2 DPF2 DPP7 DPP8 DR1 DSG2 DSP DST DSTN DUSP1 DUSP3 DYM DYNLL1 DYNLRB1 DYNLT1 DYNLT3 ECE1 ECHDC1 ECHS1 EDARADD EDEM3 EDF1 EDIL3 EDN3 EEF1B2 EEF1G EEF2 EEIG1 EFCAB14 EFR3A EI24 EID1 EIF1 EIF1B EIF2AK1 EIF2AK3 EIF2B3 EIF2S1 EIF3A EIF3I EIF3K EIF3M EIF4EBP2 EIF4G1 EIF4G2 EIF5 EIF5A EIF6 ELAC2 ELAPOR1 ELMO1 ELOB ELOVL4 ELOVL5 ELP1 EMC2 EMC7 ENAM ENDOD1 ENO1 ENO2 ENOPH1 ENPP4 ENPP5 ENSA ENTPD3 ENTPD4 EPAS1 EPB41L5 EPDR1 EPHX2 EPRS1 EPS15 ERCC6L2 ERGIC2 ERGIC3 ERLEC1 ERO1B ERP29 ERRFI1 ERV3-1 ESD ESRP1 ESYT1 ETFDH ETNK1 ETNK2 ETV1 EWSR1 EXOC2 EXOC5 EXOC6 EXOC7 EXOC8 FAABTP FADS1 FADS2 FAM120B FAM13B FAM174B FAM217B FAM234A FAM3C FAM8A1 FAM91A1 FANCF FAR1 FASTKD1 FASTKD2 FASTKD5 FAU FBXL4 FBXL5 FBXO3 FBXW11 FBXW5 FDFT1 FDPS FEM1B FER FGD4 FGFR1OP2 FICD FIS1 FKBP14 FKBP2 FLII FLNB FMN1 FNBP1L FNDC3A FNDC3B FOS FRS2 FTH1 FTL FTO FUBP1 FUCA1 FUCA2 FXYD2 FXYD6 FZD3 G3BP1 G6PC2 GAA GABARAP GABARAPL1 GABRB3 GAD2 GALK2 GANAB GAPDH GAPVD1 GBA1 GBF1 GCA GCH1 GCNT1 GDE1 GDI1 GDI2 GFM1 GFPT1 GHITM GIGYF2 GIT2 GLB1 GLG1 GLO1 GLOD4 GLRB GLRX3 GLT8D1 GLUD1 GNAS GNG12 GNL3 GNPAT GNPDA1 GNPTAB GNS GOLM1 GOLM2 GOLPH3 GOLPH3L GORASP2 GOT2 GPD2 GPI GPR108 GPR137B GPR180 GPSM1 GPX1 GPX3 GPX4 GRAMD2B GREM1 GRN GRSF1 GSKIP GSN GSS GSTP1 GTF3C2 GUCY1A1 GUCY1B1 GUK1 GUSB H2AZ1 H2BC21 H3-3B H4C3 HACD3 HACL2 HAGH HAX1 HDAC2 HDAC5 HDHD2 HDLBP HEATR5B HECTD1 HECTD2 HELZ HEMK2 HEXB HGS HGSNAT HIBADH HIBCH HID1 HIF1A HIF1AN HIGD1A HINT1 HINT3 HLA-A HLA-C HLA-E HM13 HMBOX1 HMGCR HMGN4 HNRNPC HNRNPF HNRNPK HNRNPR HNRNPU HP1BP3 HSD17B12 HSD17B4 HSDL1 HSDL2 HSP90AA1 HSP90AB1 HSP90B1 HSPA1A HSPA5 HSPB1 HSPE1 HUWE1 HYCC2 HYDIN HYOU1 IAPP IARS2 IBTK IDH1 IDI1 IDS IFIT5 IFNAR1 IFT22 IFT57 IGFBP5 IK IL13RA1 IL17RB IL6ST INA INPP4B INS INSIG1 INSIG2 INTS13 INTS5 INTS7 INVS IP6K1 IPO5 IQGAP1 ISL1 ITFG1 ITFG2 ITGB1 ITM2B ITM2C JAZF1 JTB JUNB KAT7 KCNH7 KCNK16 KCNMA1 KDELR1 KDELR2 KDM1B KDM7A KIAA0232 KICS2 KIDINS220 KIF1A KIF1B KIF21A KIF3A KIF3B KIF5B KIFBP KL KLC1 KLHDC3 KLHL12 KLHL2 KLHL7 KLHL9 KMT2C KPNA1 KPNA6 KRIT1 KRT18 KRT8 KTN1 LAMP2 LAMTOR4 LAPTM4A LAPTM4B LARS1 LATS1 LCOR LDAH LDHA LDHB LDLR LDLRAP1 LEPROTL1 LGALS3BP LIPA LMAN1 LMAN2 LMBR1 LMBRD1 LMNA LNPEP LNPK LONP2 LPCAT1 LPCAT3 LPGAT1 LRBA LRP10 LRP11 LRRC58 LRRC8D LRRN3 LTA4H LTBR LXN LYPLA1 LYRM7 LYST M6PR MADD MAF1 MAGED1 MAGED2 MAGEF1 MAGT1 MAN1A2 MAN2A1 MANSC1 MAP2K3 MAP4 MAPK1 MAPRE2 MARK1 MARVELD2 MAT2A MAT2B MATR3 MBNL1 MBTPS1 MBTPS2 MCFD2 MCL1 MCM3AP MCU MCUB MDH2 ME1 MEAF6 MED1 MEST MFSD1 MGA MGAT1 MGAT4A MIA2 MIEN1 MIGA1 MIMS2 MINPP1 MIS12 MKKS MLEC MLF1 MLF2 MMGT1 MMUT MOB1B MOCS2 MON2 MORN2 MPC2 MPDZ MPV17 MPZL1 MRFAP1 MRPL20 MRPL33 MRPL40 MRPL42 MRPL49 MRPL54 MRPL55 MRPL57 MRPS16 MRPS21 MRS2 MRTFB MSANTD4 MSMO1 MT1E MT1X MT2A MTCH1 MTCH2 MTHFD2 MTMR2 MYADM MYDGF MYEF2 MYH10 MYL12B MYL6 MYO1D MYO3A MYO5A MYO6 NAA15 NAA38 NAA50 NAB1 NACA NAP1L3 NAP1L4 NAP1L5 NAPA NAPEPLD NARS1 NARS2 NAXD NBEA NBEAL1 NCALD NCBP1 NCOA3 NCOA4 NCR3LG1 NCSTN NDFIP1 NDFIP2 NDRG4 NDUFA1 NDUFA11 NDUFA12 NDUFA13 NDUFA7 NDUFA9 NDUFAB1 NDUFAF3 NDUFB10 NDUFB11 NDUFB2 NDUFB4 NDUFB6 NDUFB7 NDUFB8 NDUFB9 NDUFC1 NDUFS5 NDUFS8 NECAP1 NEDD8 NEFM NEK9 NENF NEU1 NEUROD1 NFASC NFAT5 NFE2L2 NFKBIA NHERF1 NHLRC2 NISCH NKIRAS1 NMD3 NNT NOL4 NOL7 NONO NPAS4 NPDC1 NPEPPS NPM1 NPTX2 NR1D1 NR3C1 NR4A2 NRCAM NRDC NSD1 NSF NT5C2 NT5DC1 NUCKS1 NUCLEOLIN NUDC NUDT12 NUDT9 NUP107 NUP133 NUP214 NUP88 NXF1 OAZ1 OAZ2 OCIAD1 OCIAD2 OCRL ODC1 OGA OGDH OGDHL OGT OLA1 ORC3 ORMDL1 OS9 OSCP1 OST4 OSTM1 OXR1 P4HA1 P4HA2 P4HB P4HTM PAICS PAIP2 PAK2 PAK3 PALM2AKAP2 PAM PANK3 PAPOLA PAPSS2 PARM1 PARN PATJ PAX6 PCCA PCMT1 PCNP PCNX1 PCSK1 PCSK1N PCSK2 PCYOX1 PDCD4 PDCD5 PDCD6IP PDE10A PDE4DIP PDIA4 PDIA6 PDK3 PDK4 PDS5A PDX1 PDXDC1 PDZD8 PEBP1 PEG10 PELI1 PEMT PEPD PERP PFDN5 PFKFB2 PFN1 PFN2 PGAP4 PGD PGM1 PGM3 PHACTR4 PHB1 PHC3 PHF20 PHF6 PHIP PHPT1 PHTF2 PI4KB PIAS2 PIGA PIGM PIGT PIK3R4 PISD PITPNB PKIG PKM PLA2G12A PLBD2 PLCH2 PLCXD3 PLD3 PLEKHB2 PLEKHF2 PLOD1 PLP2 PLPBP PLPP5 PLPP6 PLRG1 PLS1 PNMA2 PNRC2 POGK POGLUT1 POLK POLR2A POLR2B POLR2I POLR2L POLR3B POMP POR PPA1 PPIB PPM1K PPM1L PPME1 PPP1CC PPP1R1A PPP2CA PPP2R1A PPP2R1B PPP2R5E PPP4R3B PPP6C PPP6R2 PPT1 PRDM2 PRDX2 PRDX3 PRDX5 PREB PRELID1 PREPL PRKACB PRKAG1 PRKAR1A PRKDC PRMT2 PRMT6 PRNP PROSER1 PROX1 PRPF38A PRPF6 PRPF8 PRPS1 PRR14L PRRC1 PRSS23 PRUNE1 PSAP PSD3 PSEN1 PSMA4 PSMA6 PSMA7 PSMB1 PSMB2 PSMB3 PSMB5 PSMB6 PSMB7 PSMC3 PSMD1 PSMD10 PSMD13 PSMD2 PSMD5 PSMD7 PSMD8 PSME1 PSME2 PSME3 PTBP1 PTER PTK2 PTMA PTP4A1 PTPN1 PTPN3 PTPN4 PTPRF PTPRN PTPRN2 PTS PTTG1IP PUF60 PXK QRICH1 QTMAN R3HDM1 RAB10 RAB14 RAB1B RAB29 RAB2A RAB2B RAB3B RAB3GAP2 RAB5B RAB5C RAB6A RABAC1 RACK1 RAD50 RADX RALGDS RALGPS2 RAN RANBP6 RAPGEF6 RARS1 RASD1 RASGRF1 RBBP4 RBBP7 RBL2 RBM12 RBM3 RBM47 RBM8A RBP1 RBP4 RBPJ RBX1 RCAN2 RCAN3 RCN1 RDH11 REEP3 REPS1 RFX2 RFX6 RGCC RGL1 RGS2 RGS4 RGS9 RHBDD2 RHOA RIC8B RIMOC1 RIOK3 RLIM RNF10 RNF11 RNF128 RNF13 RNF139 RNF14 RNF141 RNF146 RNF180 RNF187 RNF19A RNF6 RNGTT RO60 ROBO1 ROBO2 ROMO1 RPA2 RPH3AL RPL10 RPL10A RPL11 RPL12 RPL13 RPL14 RPL15 RPL18 RPL18A RPL19 RPL23 RPL23A RPL24 RPL26 RPL27 RPL27A RPL28 RPL29 RPL3 RPL30 RPL31 RPL32 RPL34 RPL35 RPL35A RPL36 RPL36AL RPL37 RPL37A RPL38 RPL41 RPL5 RPL6 RPL7 RPL7A RPL8 RPLP0 RPLP1 RPLP2 RPN1 RPN2 RPRD1A RPRD2 RPS11 RPS12 RPS13 RPS14 RPS15 RPS15A RPS16 RPS18 RPS19 RPS20 RPS23 RPS24 RPS25 RPS26 RPS27 RPS27A RPS28 RPS29 RPS3 RPS3A RPS4X RPS5 RPS6 RPS6KC1 RPS7 RPS8 RPS9 RRAGD RRM1 RTCB RTN3 RTN4 SACS SAP18 SAR1A SARAF SAT1 SBDS SBNO1 SC5D SCAI SCAMP1 SCAND1 SCAP SCAPER SCARB2 SCCPDH SCD SCG2 SCG5 SCGB2A1 SCGN SCN3B SCOC SCRN1 SCYL1 SCYL2 SDC2 SDCBP SDF2L1 SDF4 SDHB SDHC SEC11A SEC13 SEC22B SEC23B SEC24C SEC24D SEC31A SEC61A1 SEC61B SEC61G SEC63 SECISBP2L SELENOH SELENOI SELENOK SELENOT SELENOW SEMA5A SEMA6D SEPHS2 SERF2 SERINC1 SERINC3 SERP1 SETD3 SETX SF3B3 SF3B5 SFPQ SFT2D2 SGMS1 SGSM3 SH3BGRL3 SH3GL2 SH3GLB1 SHC1 SHISAL2B SHPRH SIKE1 SIL1 SIPA1L3 SIVA1 SKIC3 SKP1 SLC10A7 SLC11A2 SLC16A9 SLC17A5 SLC22A17 SLC25A17 SLC25A3 SLC25A32 SLC25A39 SLC25A46 SLC26A2 SLC29A1 SLC2A13 SLC2A2 SLC30A5 SLC30A8 SLC31A1 SLC33A1 SLC35A1 SLC35A4 SLC35A5 SLC35B2 SLC35F5 SLC36A4 SLC37A4 SLC38A10 SLC38A2 SLC38A4 SLC39A6 SLC39A8 SLC39A9 SLC3A2 SLC40A1 SLC44A1 SLC46A3 SLC4A10 SLC4A7 SLC5A3 SLC6A17 SLC7A2 SLC7A8 SLC9D1 SLIRP SMAD2 SMAD9 SMARCA5 SMIM14 SMIM15 SNAP25 SND1 SNRPB SNRPD2 SNU13 SNX14 SNX17 SNX19 SNX2 SNX4 SOAT1 SOD1 SON SORT1 SPART SPCS1 SPG11 SPG21 SPICE1 SPIN1 SPINT1 SPINT2 SPPL2A SPRYD3 SQSTM1 SRA1 SRCAP SRI SRP14 SRP19 SRP54 SRP72 SRP9 SRPRA SRPRB SRRM1 SRSF1 SRSF10 SRSF6 SS18 SS18L2 SSBP2 SSR1 SSR3 SSR4 ST7 ST8SIA3 STARD7 STAT1 STAT3 STAU2 STEAP2 STIM1 STK26 STK38 STMP1 STRAP STT3A STX12 STX17 STX1A STX3 STXBP1 STXBP3 STXBP5L SUB1 SUCLA2 SUMF2 SUMO1 SUPT20H SUPT5H SURF4 SYNGR2 SYNJ2BP SYPL1 SYT11 SYT4 SZRD1 TADA1 TADA3 TAF9 TAF9B TAGLN2 TANK TAPBP TARDBP TBC1D5 TBC1D9B TBCB TBCK TCEA1 TCF25 TCP1 TCTN3 TDP2 TEAD1 TECR TEKT1 TENT5C TET2 TFRC TGFBR3 TGOLN2 THAP6 THUMPD1 TIMM10B TIMM23 TIMP1 TKT TM2D2 TM7SF3 TM9SF2 TM9SF4 TMA7 TMBIM1 TMBIM4 TMBIM6 TMCC3 TMCO1 TMED10 TMED2 TMED3 TMED5 TMED7 TMED9 TMEM106B TMEM106C TMEM109 TMEM123 TMEM135 TMEM165 TMEM167A TMEM176A TMEM176B TMEM181 TMEM192 TMEM208 TMEM214 TMEM219 TMEM230 TMEM25 TMEM258 TMEM263 TMEM38B TMEM45A TMEM87A TMEM9 TMSB10 TMSB4X TMX1 TMX2 TMX4 TNFRSF21 TNKS2 TNPO1 TNPO3 TNS1 TOMM7 TPD52L2 TPI1 TPM3 TPP1 TPPP3 TPT1 TRAM1 TRAPPC11 TRAPPC8 TRIB1 TRIM4 TRIM44 TRIQK TRMT112 TSEN15 TSLIG3A TSN TSNAX TSPAN7 TSPYL4 TSPYL5 TSTD1 TTC13 TTC17 TTC3 TTC39A TTR TUBA1A TUBA1B TUBA4A TUBB TUBB4B TUFM TUSC3 TVP23B TWF1 TWSG1 TXN TXNDC11 UAP1 UBA1 UBA5 UBA52 UBAP2L UBB UBC UBE2A UBE2B UBE2D2 UBE2J1 UBE2L3 UBE2V2 UBE3A UBE3B UBE4A UBL5 UBQLN1 UBQLN2 UBR1 UBR2 UBXN4 UCHL1 UCHL5 UFM1 UGDH UGGT1 UGT8 UHMK1 UMPS UQCR10 UQCR11 UQCRB UQCRC1 UQCRQ USO1 USP10 USP11 USP14 USP33 USP38 USP47 USP9X VAPA VAPB VAT1 VAT1L VBP1 VCP VDAC1 VDAC3 VKORC1 VLDLR VMP1 VOPP1 VPS13B VPS13C VPS26A VPS28 VPS35 VPS35L VPS36 VPS37A VPS41 VPS45 VPS4A VTA1 WAC WAPL WARS1 WASHC4 WASHC5 WDR12 WDR36 WDR48 WDR6 WDR82 WDR83OS WFS1 WLS WNK1 WNK3 WNT4 WSCD2 WTAP XBP1 XIAP XPO1 XPOT XRN1 YIF1A YIPF3 YIPF4 YIPF6 YME1L1 YPEL5 YTHDF2 YTHDF3 YWHAB YWHAE YWHAQ YWHAZ ZBED6 ZBTB33 ZBTB38 ZC3H14 ZC3HAV1 ZDBF2 ZDHHC13 ZFAND5 ZFP90 ZFYVE27 ZHX1 ZKSCAN1 ZKSCAN8 ZNF106 ZNF146 ZNF148 ZNF24 ZNF280D ZNF292 ZNF302 ZNF318 ZNF33A ZNF37A ZNF460 ZNF462 ZNF468 ZNF483 ZNF562 ZNF638 ZNF664 ZNF770 ZNF791 ZNF81 ZNF84 ZNF91 ZRANB2 ZXDB ZYG11B ZZZ3

Column: mmc4.xlsx-Muraro_Cell_Systemsl-gene
Caption: (Figure 6E). The marker genes of each beta subcluster were obtained (Figure 6F and **Table S3**)  Table S3. List of marker genes for beta subpopulations, related to Figure 6
Genes (564): AACS AARS1 ABAT ABCC8 ABCC9 ABHD3 ABHD5 ABLIM1 ACLY ACP3 ACTG1 ACTN1 ACVR1B ACVR1C ADA2 ADCYAP1 ADGRG1 ADM AEN AHI1 AHSA1 ALDH1A1 ALKBH5 ANK3 ANXA2 ANXA5 AP3B1 APLP2 APOBEC2 APOL4 AQP3 ARCN1 ARF4 ARFGEF3 ARG2 ARHGEF10L ARL4C ARL4D ARSD ARX ASB9 ASNS ASPH ATF3 ATF4 ATP1A1 ATP6V0E2 ATP6V1C1 B2M BAG3 BAZ1A BCAS2 BCL2L13 BEX3 BHLHE40 BLOC1S2 BMP5 BNIP3 BRI3 BTG1 BTG2 BTG3 C12orf75 C15orf61 C2CD4A C2orf69 C9orf78 CABP7 CACNA2D1 CACYBP CADM1 CAMK2N1 CAMLG CANX CASR CBX4 CCDC14 CCND1 CCNG1 CCPG1 CD24 CD55 CDC42EP3 CDK13 CDKN1A CDKN1C CEBPB CEBPG CERK CFC1 CHAC1 CHDH CHGA CHGB CHORDC1 CIROZ CLGN CLIP1 CLK1 CLU CMIP CNIH2 CNTN1 COPS2 COX7A2L CPE CPEB4 CRYBA2 CSRNP2 CUX1 CXXC4 CYYR1 DBI DCX DDIT3 DDIT4 DDR1 DDX3Y DEPP1 DHCR24 DHRS2 DHRS7 DIP2C DLGAP4 DLK1 DNAH5 DNAJA1 DNAJA4 DNAJB1 DNAJB4 DNAJB9 DNAJC3 DNTTIP2 DPYSL2 DPYSL3 DSP DSTN DUSP1 DUSP4 EARS2 EDARADD EDN3 EGR1 EIF1 EIF1B EIF2S2 EIF3H EIF5 ELAPOR1 ELL2 ELMO1 ELOB EMB ENO1 ENPP2 ENTPD3 EPAS1 EPHX2 EPRS1 ERO1A ESRP1 ETV1 EXPH5 F3 FAM107A FAM174A FAT1 FAU FERMT2 FFAR4 FGFR1 FKBP11 FKBP4 FNIP2 FOS FOXP1 FTH1 FTL FXYD6 G6PC2 GABRB3 GABRG2 GAD2 GADD45A GCLC GCLM GDA GDF15 GEM GFPT1 GHITM GLIS3 GLS GLT8D2 GNA13 GNAO1 GNG4 GOLGA4 GOLGA8A GOT1 GPSM1 GPX3 GREM1 GRIA4 GSN GTPBP2 H1-0 H1-10 H2AZ1 HADH HERPUD1 HINT1 HLA-B HLA-E HMOX1 HNRNPA1 HS6ST1 HSP90AA1 HSP90AB1 HSP90B1 HSPA13 HSPA1A HSPA1B HSPA5 HSPA9 HSPB1 HSPD1 HSPE1 HSPH1 HYOU1 IAPP IARS1 ID1 ID3 IER3 IFITM3 IFRD1 IGF1R IGFBP5 IGFBP7 IGSF1 INPP5F INS INSIG1 INSM1 IRF2BP2 IRS2 ISCU ITGAV ITGB1 JUNB JUND KAT6B KCMF1 KCNK17 KLF9 KLHDC8A KLHL21 KLHL42 KPNA4 KRT10 LAMP3 LAPTM4B LCORL LGALS3BP LIMCH1 LOC728392 LRP10 LSAMP LTAP1 LURAP1L MAFA MAFB MAFF MAFG MAGED1 MAGI2 MAN1A1 MAP1B MAP1LC3B MAP3K9 MAPK9 MARK1 MBP MCC MCFD2 MDM2 MEIS2 MKNK2 MLXIPL MMRN1 MNX1 MRPL18 MT1X MTCL1 MTHFD2 MTUS1 MXI1 MYH10 MYH14 MYL6 NARS1 NAV2 NCOR2 NDRG1 NEBL NECTIN3 NEFM NFIL3 NFX1 NHERF1 NIBAN1 NOL4 NOL7 NPM1 NPTX2 NQO1 NR0B1 NR1D2 NSG1 NUCB2 NUS1 OGT OLFM1 OSER1 OSTC OTULINL PABPC4 PAK3 PALLD PAM PAPSS2 PARM1 PARVB PATL1 PAX6 PBX1 PCSK1 PCSK1N PCSK2 PDE8B PDIA4 PDK3 PDK4 PDX1 PDZD2 PEMT PER3 PFKFB2 PFN2 PGR PHF1 PIM3 PLAGL1 PLCXD3 PLEKHA6 PLEKHB1 PLEKHB2 PLEKHH2 PLIN3 PLOD2 PLPBP PNRC1 PNRC2 PPDPF PPID PPP1R15A PPP1R1A PPP2CB PPY PRKAB2 PROS1 PRSS1 PRSS23 PRUNE2 PSAT1 PSD3 PSME4 PTEN PTGES3 PTPRF PTPRN QDPR QPCT RAB11FIP1 RAB15 RAB39B RAB3B RAB5A RABGAP1L RABGGTB RALA RASA4 RASD1 RASGRP1 RBM47 RBP4 REG1A REG1B REG3A RFX6 RGS16 RGS9 RHEB RHOBTB3 RHOQ RNF103 RNF187 ROBO2 ROCK2 RPH3A RPH3AL RPL10 RPL14 RPL18A RPL29 RPLP0 RPS15 RPS19BP1 RPS27 RPS27L RPS4Y1 RRAGD RRAS2 RRM2B RSL24D1 RUNX1T1 S100A11 SAP30L SBNO1 SCD5 SCG2 SCG3 SCGB2A1 SCGN SCML1 SCN9A SDCBP SEC11C SEC24D SEL1L SELENOK SELENOS SEMA6A SEPHS2 SERP1 SESN2 SEZ6L SGTB SH3GLB1 SHISAL2B SIAH2 SIX3 SLBP SLC18A2 SLC22A17 SLC25A34 SLC25A36 SLC29A4 SLC2A1 SLC2A13 SLC30A8 SLC38A2 SLC38A4 SLC3A2 SLC4A7 SLC4A8 SLC6A17 SLC7A1 SLC7A14 SLC7A2 SLC7A5 SMAD9 SMIM24 SOCS3 SORL1 SOX4 SPART SPINK1 SPINT2 SPIRE1 SPON1 SPP1 SQSTM1 SRXN1 SSTR2 ST18 STK24 STK40 STMN2 STX3 STXBP1 SUCO SULF2 SURF4 SUSD4 SUSD6 SYNE2 SYNJ2 SYT13 SYT4 SYT7 TAF1D TARS1 TBC1D24 TBC1D4 TCAF2 TCEA1 TCEA3 TCP1 TES TGM2 THBD TIMP1 TIMP2 TIPARP TKT TM4SF4 TMCC3 TMEM37 TMSB4X TMX1 TP53INP2 TPI1 TPM3 TRAM1 TRIB3 TSC22D1 TSPAN1 TSPAN13 TSPYL2 TSPYL5 TTR TUBA1A TXN TXNRD1 UBE2B UGDH UNC5CL USP51 VAT1L VDAC1 VEGFA VGF VMP1 VWA5B2 WAC WARS1 WBP2 WEE1 WSB1 WWC1 XPC XPOT YARS1 YIPF4 YTHDC1 ZFAND2A ZFAND5 ZFP36 ZHX3 ZNF165 ZNF292 ZNF746

Column: mmc4.xlsx-Segerstolpe_Cell_Metabolism-gene
Caption: (Figure 6E). The marker genes of each beta subcluster were obtained (Figure 6F and **Table S3**)  Table S3. List of marker genes for beta subpopulations, related to Figure 6
Genes (359): ACAT2 AGT ALCAM ALG8 ANAPC11 ANG ANXA2 ANXA4 AP2S1 AP3B1 ARHGDIA ARPC1B ARX ASB9 ASPHD1 ATOX1 ATP5F1D ATP5F1E ATP6V0C ATP6V1B2 ATPSCKMT ATRAID B4GALT3 BBLN BCAM BMP5 BRIX1 BSG BTG2 BTG3 C12orf57 C1QL1 C1orf122 C2CD4B CADM1 CALY CAPN13 CCDC28A CCNDBP1 CCT7 CD44 CD81 CD82 CFL1 CHCHD2 CHGA CHGB CHMP3 CHPF CLU CNN3 COA3 COPE COPS7A CORO1B CORO7 COX17 COX5A COX6A1 COX6B1 COX7A2L COX8A CPE CPNE8 CRH CRIP1 CRIP2 CRYBA2 CST3 CTSL CYBA DAZAP2 DBP DCTN6 DDIT3 DDR1 DECR1 DLK1 DPM3 DPP7 DRAP1 DYNLRB1 EBPL ECH1 EDN3 EGFL7 EGR1 EIF4EBP1 ELF3 ELMO1 ELOB ELOVL1 EMC10 ENTPD3 ERH ERP29 EWSR1 EZR F10 FADS2 FAM3A FAP FBXO2 FCGRT FEV FIS1 FKBP11 FKBP2 FKBP8 FTH1 FTL FXYD2 FXYD3 FXYD5 FXYD6 GABRB3 GAD2 GADD45G GC GCG GCHFR GDF15 GHITM GLRX5 GLS GNAS GOLT1A GPD1 GPR119 GPSM1 GPX1 GPX3 GPX4 GSN GSTP1 GUK1 H2AJ H3-3A HACD1 HADH HERPUD1 HHATL HIGD2A HLA-A HLA-B HLA-C HLA-E HMG20B HSD17B11 HSP90AB1 HSPB1 HSPB6 IAPP ID1 IDS IFI27L2 IGFBP2 IGSF1 IMMP1L ING3 INSIG1 ISCU ITM2B KCNH6 KCNK16 KIF12 KLHL41 KRTCAP2 LAMTOR4 LAPTM4B LDHA LDHB LGALS3BP LOXL4 LSM6 LY6E MACROH2A1 MAFB MBP MCUB MDK MICOS13 MMP24OS MPC1 MRAP2 MRPL23 MRPL47 MUC13 MZT2A MZT2B NACA NDN NDRG4 NDUFA13 NDUFA3 NDUFB2 NDUFB7 NEFM NENF NEURL2 NFE2L2 NICOL1 NIPSNAP2 NKIRAS1 NME4 NNMT NPDC1 NPM3 NPTX2 NPY NSG1 NUCB1 NUDC OCEL1 OST4 PAM PAPSS2 PCP4 PCSK1 PCSK1N PCSK2 PDK4 PEBP1 PEMT PET100 PFKP PFN1 PGLS PGRMC1 PHGDH PHPT1 PKM PLIN3 PLK2 PLOD3 PLXNA3 PMF1 PNRC1 PODXL2 POLR2L PON2 PON3 PPP1R1A PRDX4 PRPSAP2 PRSS3 PRUNE1 PSMC3 PTDSS1 PTGR1 PTP4A3 PTPRN2 QSOX1 RABAC1 RAE1 RALGPS1 RBP4 RGS16 RGS4 RGS9 RHOC RIIAD1 RNASE4 ROMO1 RPH3A RPL15 RPL28 RPL36 RPL5 RPS15 RPS4Y1 RTCB RXRG S100A10 S100A6 SAMD11 SAMD3 SCD5 SCG2 SCG3 SCG5 SCGB2A1 SCN1B SDF4 SELENOH SENP7 SERF2 SERINC2 SERPINA1 SERPINE2 SEZ6L2 SF3B6 SFTPA1 SH3BGRL SH3BGRL3 SH3GL2 SHISAL2B SLC22A17 SLC25A34 SLC29A4 SLC38A4 SMIM11 SMIM22 SMIM24 SNAPIN SNX6 SOCS2 SPINK1 SPINK4 SPINT1 SPTSSB SQOR SRSF9 SSR2 SSR4 ST6GALNAC5 STMN2 SURF1 SURF4 TAF7 TAGLN2 TCTN1 TFF3 TIMM8B TM4SF1 TM4SF4 TMED6 TMEM160 TMEM176A TMEM176B TMEM223 TMEM45B TMEM59 TMEM9 TMSB10 TMSB4X TMUB1 TPD52L1 TRAPPC1 TRIB3 TSPAN1 TSPAN15 TSPO TTR TUBB4B TUSC3 TXN UBXN1 UCP2 UGDH UQCRQ USH1C VGF VIM VKORC1 WFDC2 WLS YIPF2 ZNF580

Column: mmc4.xlsx-Wang_Diabetes-gene
Caption: (Figure 6E). The marker genes of each beta subcluster were obtained (Figure 6F and **Table S3**)  Table S3. List of marker genes for beta subpopulations, related to Figure 6
Genes (175): A1CF ACTR3 ALDH1A1 ANK2 AP1S2 APOH ARFGEF3 ARID4B ARPC2 ARRDC4 ARX ASXL3 ATP1B1 ATP2B1 B2M B9D1 BEX3 BZW1 C1GALT1 C1orf56 CACNB2 CALM3 CAMK2G CCDC88A CDC16 CHGB CLU CNOT4 CORO1C COTL1 COX7A1 CPNE8 CRYBA2 CSGALNACT1 CTSL CYSTM1 DR1 ECHDC2 ELL2 EMC7 ERBIN ERICH5 EZR FADS1 FAM117B FAP FBXO34 FNBP4 FSTL5 FXYD5 FZD4 GABPB1 GC GCG GCH1 GDAP2 GLA GLB1 GLS GNAI1 GPC6 GPX3 GRIA3 HADH HIGD1A HMGB3 HMGCS1 IAPP IDI1 IGFBP7 INS IRX2 ITGB1 ITGB8 ITM2C ITPA KANSL1L KCTD12 LAMB1 LAMC2 LAPTM4B LDHA LIMS1 LIN54 LOXL4 LRRFIP1 LUC7L MAP7 MAPK9 MBD1 MBOAT4 MMP16 MPC2 MRPL27 MUC13 MYH10 MYO10 MYO1B NAA20 NCAPD2 NCBP1 NEDD9 NHSL1 NIT2 NPNT NT5DC3 OARD1 OLFM4 PALLD PANK3 PAPPA2 PDE3B PDK3 PDK4 PDS5A PGR PHF8 PIPOX PLCE1 PLIN3 PPP2CA PPP2R2B PRKAR1A PSME2 PTP4A1 PUM2 QDPR RAB11A RBM26 RBM47 REXO2 RFX6 RGS4 RHOB RIMBP2 S100A10 SACS SEC14L1 SEC24D SEMA3E SERINC3 SERPINE2 SH3KBP1 SH3RF1 SKP1 SLC22A17 SLC25A4 SLC38A4 SLC7A14 SLC7A2 SMIM24 SMOC1 SPATS2L SPOCK3 SPTSSB SSX2IP STMN1 SYNE2 TCTA TENT5A TFG TIMP2 TM4SF4 TMEM176A TMEM176B TTR UBFD1 UBR2 UCHL5 UGGT2 VBP1 VGF WWOX ZFC3H1 ZHX1

Column: mmc4.xlsx-Xin_Cell_Metabolism-gene
Caption: (Figure 6E). The marker genes of each beta subcluster were obtained (Figure 6F and **Table S3**)  Table S3. List of marker genes for beta subpopulations, related to Figure 6
Genes (92): ALDH1A1 ARRDC3 ARX B2M BCAT2 C12orf75 CHGB CLNS1A CLU COQ9 DDAH1 DDX1 DNAJB9 EIF3E EIF3F EIF3M ELL2 F10 FABP5 FAP FTH1 FXYD2 FXYD5 G6PC2 GC GCG GLS GPX2 GPX3 GSN HADHA HAT1 HLA-A HLA-B HLA-E IAPP IFI30 IGFBPL1 JKAMP LDHA LDHB LOXL4 LTAP1 MRPL48 MT1E MT1F MT1G MT1X MT2A MUC13 NAA20 NDUFB8 PAPSS2 PCBP2 PCSK1 PCSK2 PDK4 PFKFB2 PRCP RBP4 RGS4 RNASE4 RNASEK RPL21 RTCB S100A10 SAT2 SERPINA1 SERPINI1 SHISAL2B SLC29A1 SLC38A4 SLC40A1 SMIM24 SPP1 SSX2IP TFF3 TIMP2 TM4SF4 TMED6 TMEM176A TMEM176B TMEM45B TMEM9 TOMM34 TTR TUBB4B TUSC3 TXN2 ZFAND2B ZFP36 ZNF34
